Gene lists read by software from the paper's tables and supplementary files (Rummagene). Names were converted to human gene symbols, whatever the organism studied; row order is not kept.

Genes (20): ABL2, ARID5B, BIRC5, FNBP1, HOXA13, HOXA9, KDM5A, KRAS, LPP, NF2, NRAS, NSD1, PER1, RAD51, RRM2, SMC1A, SRSF2, STAT3, TET3, VEGFA
Column: AMS-17-4-92141.nxml--Gene
Caption: genes (Supplementary Table SII). The first 20 core miRNAs and genes are shown in **Table II**  Acute myelocytic leukemia-related genes and core molecules in the network of miRNA (Top 20)RAD51HOXA13VEGFATET3SRSF2RRM2PER1ABL2LPPARID5BNSD1SMC1ABIRC5KDM5ANRASKRASNF2HOXA9STAT3FNBP1

Paper: PMC8314419
